Paper: PMC11783423
Gene lists read by software from the paper's tables and supplementary files (Rummagene). Names were converted to human gene symbols, whatever the organism studied; row order is not kept.

Column: mmc1.docx-0-Gene
Genes (10): IL2, IL17A, IL9, IL22, IL4, IL17F, IL6, IL10, IL13, IL5

Column: mmc1.docx-1-Specificity
Genes (7): CD8A, PDCD1, SELL, B3GAT1, CD28, IL7R, CD4
